Paper: PMC2978930 (part 2 of 3)
Source: Rummagene, which extracts columns of genes from supplementary tables. Genes are given as human symbols even where the study used another organism, and not in the table's order.

Column: additional_file1.xls-42_signatures-Unnamed_29
Genes (220): ABCB6 ACACB ACSS3 ACTR3 ADGRG1 AGO2 AP2A2 APLP1 APPBP2 ARF4 ARF6 ARHGDIB ARHGEF6 ARPC2 ATP2C1 ATP9A AURKA BIRC3 BIRC5 BRCA1 BUB1 BUB1B C3 C7 CCL19 CCL2 CCNA2 CCNB1 CCNB2 CCNF CCNT2 CCR2 CCR6 CCR7 CCT2 CD1E CD27 CD74 CDC20 CENPE CENPF CHUK CKS1B CKS2 CLTC COPA CORO1A CR2 CSE1L CUL4B CXCL1 CXCL12 CXCL3 CXCL5 CXCR2 CXCR4 DAP3 DDX41 DNASE2 DOCK1 DUSP4 E2F1 ECI2 EDAR EIF3D EIF3G EIF3J EIF4B ELMO1 ERP29 ESPL1 FADD FANCL FAS FBXO7 FBXW4 FCER1A FEN1 FGF9 FN1 FXR1 FYN GALNS GBP2 GFPT1 GINS2 GMFB GNLY GSTP1 GZMB HCK HDHD3 HFE HLA-C HLA-DOB HLA-DQB1 HLA-DRB4 HLA-E HMMR HTATIP2 IFITM1 IFITM3 IGF1 IL17A IL27RA IL2RG IL6ST INSIG1 JAG2 JAK2 JCHAIN JTB KDELR2 KDELR3 KIF20A KIF2C KLRB1 KPNA2 KPNA6 KRAS LATS1 LPGAT1 LST1 LTBR LYN MAD2L1 MAP3K5 MBP MELK MKI67 MRPL24 MRPL9 MTA1 NAP1L1 NCAPG NEIL3 NEK2 NEK7 NFIB NFKB1 NFYC NOL3 NRAS NSD2 NSF NUAK2 ORC6 PABPC4 PAFAH1B1 PDCD4 PDHX PFKFB3 PHLDA2 PIAS3 POLQ PPP1CC PRC1 PRKCB PRKCH PRKD2 PSAT1 PSMA2 PSMA6 PSMB4 PTPRC PTTG1 RAB22A RAB33B RAB3A RAB8A RABIF RAD51AP1 RAD54L RALA RBBP6 RDH11 RECQL4 RFC3 RPL11 RPL22 RPL24 RPL35A RPS5 RPS6KB1 RPS6KC1 RRM2 SCLY SECISBP2L SGK3 SH2D1A SIAH1 SMC1A SMC4 SNU13 SNX4 SRPK1 STAM STAT3 STAT5A STRN3 STX3 SULF1 TCL1B TGFB2 TGFBR2 TMED1 TNFRSF11B TNFRSF17 TNFRSF6B TNPO1 TSPAN3 TTK TXNL1 UBE2I UBE2V2 USO1 USP32 VPS45 WSB2 YWHAQ

Column: additional_file1.xls-42_signatures-Zhang_et_al_2007
Genes (56): ACADSB ACTL6A ACTR3 ARL4C BCL2 BIRC5 BUB1 CCNA2 CDC25B CDK16 CENPW CIAO1 CKS1B CNTD1 CXCL14 DEPDC1B EMC8 ESR1 EXT1 FEN1 GART GATA3 GGH GSTM3 ITGBL1 ITPR3 JPT1 KIFC1 LRP8 MIS18A MPL MS4A7 NCAPD2 NCAPH NUP205 PCM1 PIR PLIN2 PLOD3 PRDX4 PTDSS1 PTGER3 PTTG1 RRM2 SCUBE2 SLC7A5 TFDP1 TLE1 TRIP13 TROAP UBQLN1 USP6NL VAV3 YWHAG ZBTB4 ZDHHC13

Column: additional_file1.xls-42_signatures-Unnamed_31
Genes (53): ACADSB ACTL6A ACTR3 ARL4C BCL2 BIRC5 BUB1 CCNA2 CDC25B CDK16 CENPW CIAO1 CKS1B CNTD1 CXCL14 DEPDC1B EMC8 ESR1 EXT1 FEN1 GART GATA3 GGH GSTM3 ITGBL1 ITPR3 JPT1 LRP8 MIS18A MPL MS4A7 NCAPD2 NCAPH NUP205 PCM1 PIR PLIN2 PLOD3 PRDX4 PTDSS1 PTGER3 PTTG1 RRM2 SCUBE2 TFDP2 TLE1 TRIP13 TROAP UBQLN1 USP6NL VAV3 YWHAG ZBTB4

Column: additional_file1.xls-42_signatures-Fournier_et_al_2006
Genes (20): ACTB ACTN1 ASPM AURKA CAPRIN2 CDKN3 CEP55 CKS2 DUSP4 EPHA2 FGFBP1 FOXM1 NCAPG ODC1 RRM2 SERPINE2 TRIP13 TUBG1 VRK1 ZWILCH

Column: additional_file1.xls-42_signatures-Unnamed_33
Genes (21): ACTB ACTN1 ASPM AURKA CAPRIN2 CDKN3 CEP55 CKS2 DUSP4 EPHA2 FGFBP1 FOXM1 NCAPG ODC1 RRM2 SERPINE2 TNFRSF6B TRIP13 TUBG1 VRK1 ZWILCH

Column: additional_file1.xls-42_signatures-Carter_et_al_2006
Genes (59): ACTL6A ASF1B ATAD2 AURKB CCNB1 CCNB2 CCT5 CDC20 CDC45 CDC6 CDCA3 CDCA8 CDK1 CEP55 CMAS CTPS1 DHCR7 DKC1 ECT2 ELAVL1 ESPL1 EZH2 FEN1 FOXM1 H2AX H2AZ1 HDGF KIF20A KIF4A LSM4 MAD2L1 MCM10 MCM2 MCM7 MELK MSH6 MTCH2 NDUFAB1 NEK2 NUP205 NXT1 OIP5 PCNA PRC1 PTTG1 RAD21 RAD51AP1 RFC4 RNASEH2A RRM1 RRM2 SRSF2 TOP2A TPX2 TRIP13 TTK UBE2C UNG ZWINT

Column: additional_file1.xls-42_signatures-Unnamed_35
Genes (58): ACTL6A ASF1B ATAD2 AURKB CCNB1 CCNB2 CCT5 CDC20 CDC45 CDC6 CDCA3 CDCA8 CEP55 CMAS CTPS1 DHCR7 DKC1 ECT2 ELAVL1 ESPL1 EZH2 FEN1 FOXM1 H2AX H2AZ1 HDGF KIF20A KIF4A LSM4 MAD2L1 MCM10 MCM2 MCM7 MELK MSH6 MTCH2 NDUFAB1 NEK2 NUP205 NXT1 OIP5 PCNA PRC1 PTTG1 RAD21 RAD51AP1 RFC4 RNASEH2A RRM1 RRM2 SRSF2 TOP2A TPX2 TRIP13 TTK UBE2C UNG ZWINT

Column: additional_file1.xls-42_signatures-Perreard_et_al_2006
Genes (52): ACADSB AURKA B3GNT5 BIRC5 BUB1 C1orf198 C2 CDK2AP1 CENPF CKS2 COX6C CX3CL1 CYB5A DSC2 EGFR ERBB2 ESR1 FOXA1 FZD7 GARS1 GATA3 GRB7 GSTP1 GTPBP4 HSD17B4 HSPA14 KIT KRT17 KRT5 MKI67 MTFR2 MYBL2 NAT1 NEK2 PCNA PGR PLAAT4 PLOD1 PTP4A2 RABEP1 REEP5 S100A11 SDC2 SEC16A SLC39A6 SLC7A6 SLPI TAP1 TOP2A TRIM29 TTK XBP1

Column: additional_file1.xls-42_signatures-Unnamed_37
Genes (48): ACADSB AURKA B3GNT5 BIRC5 BUB1 C1orf198 CDK2AP1 CENPF CKS2 COX6C CX3CL1 CYB5A DSC2 EGFR ERBB2 ESR1 FOXA1 FZD7 GATA3 GRB7 GSTP1 GTPBP4 HSD17B4 HSPA14 KIT KRT5 MKI67 MTFR2 MYBL2 NAT1 NEK2 PCNA PGR PLAAT4 PLOD1 PTP4A2 RABEP1 REEP5 S100A11 SDC2 SEC16A SLC39A6 SLC7A6 SLPI TOP2A TRIM29 TTK XBP1

Column: additional_file1.xls-42_signatures-Taschendorff_et_al_2006
Genes (652): AARS1 ABL1 ABLIM3 ACTA2 ACTB ACTG1 ACTG2 ACTL6A ACVR1 ADA ADAM12 ADAM8 ADAMDEC1 ADAMTS2 ADH1B ADK AGTPBP1 AHCY AHNAK AIP AKR1A1 ALDH2 ALDH4A1 ALDH9A1 ALOX5 ANK3 AP1S2 AP2A2 AP3D1 AP3S1 APEX1 APLP2 APOD APOL3 APRT AQR AR ARHGDIB ARHGEF10 ARL6IP4 ARMCX2 ARNT2 ARPC1B ARPC3 ASF1A ATP1B1 ATP5F1D ATP5MC2 ATP6V1B1 ATP6V1G1 ATR AXL AZGP1 BABAM2 BAG2 BANP BAZ1A BBS1 BCAP31 BCKDK BFAR BLVRA BNIP3L BTF3 BZW1 BZW2 C1QA C3 CALD1 CALM1 CALM3 CAMLG CAT CBR3 CCDC6 CCN2 CCN5 CD164 CD2 CD28 CD3G CD53 CD59 CD63 CD69 CDC20 CDC23 CDC25B CDCA8 CDH11 CDK2 CDK2AP1 CDKN2A CEBPD CFL1 CHAF1A CHI3L2 CHMP3 CHSY1 CIB2 CKB CKLF CKS1B CKS2 CLCA2 CLIC2 CLMN CLN3 CNN2 CNN3 COL15A1 COL3A1 COL5A1 COL5A2 COL6A1 COL9A3 COMMD8 COPB2 COX5B COX6A1 COX7A2 CP CRAT CRY2 CRYAB CSRP2 CST3 CSTF3 CTDSPL CTNNBIP1 CTPS1 CTSC CTSH CTSZ CX3CL1 CXCL10 CXCL13 CXCL9 CXCR3 CYB561D2 CYC1 DAAM1 DACT1 DAP DAP3 DAPP1 DCN DDB1 DDIT4 DDT DDX39A DDX42 DEFB1 DGCR2 DGCR6 DHFR DHRS4 DHRS7 DHX29 DHX9 DIAPH2 DKC1 DNALI1 DNASE2 DNMT3B DOCK1 DPP8 DRAP1 DRG2 DTYMK DUSP1 DUSP4 DUSP5 DUSP6 DVL1 EBP ECHDC1 EDIL3 EEF1D EGR1 EI24 EIF2B2 EIF4A2 EIF4G1 EIF5A2 EIF5B ELAPOR1 ELOC EMP1 EN1 ENPP1 EPAS1 ERBB2 ERH ESRRA EXOSC4 FABP7 FADS2 FAM3C FAU FBN1 FBP1 FBXO21 FBXO28 FGF13 FGL2 FH FHL2 FHOD1 FOXA1 FRG1 FTSJ3 FXR1 FYB1 FZD4 FZD7 GABRP GALNT1 GALNT10 GALNT7 GAMT GART GAS1 GATA3 GATB GCLM GDI2 GFOD1 GGH GLB1 GLI3 GLRB GLRX GMNN GMPR2 GMPS GNA11 GOLGB1 GP1BB GPI GPR171 GPRC5C GPX4 GSN GSR GSS GSTM3 GSTP1 GTF2H2 GTPBP4 GUK1 GZMB H1-0 H2BC11 H2BC5 H3-3A H3C12 HACD2 HCFC1R1 HDAC2 HDGF HEBP2 HGS HIPK1 HK1 HLA-DPB1 HLA-DRA HLA-DRB5 HMGB2 HMGCL HMGCR HMGN1 HMOX2 HNMT HSBP1 HSF1 HSPA14 HSPD1 HTATIP2 ICA1 ICMT ID1 IDH1 IFI16 IFI30 IFI44 IFIT1 IFITM1 IFITM2 IFNGR1 IGBP1 IGFBP2 IGLL1 IL10RA IL1RAP ILF2 IMPACT ING4 INHBB IPO7 IRF7 IRX4 ISG20 ITGB2 ITPR3 IVNS1ABP JUNB KAT8 KCNN4 KHDC4 KIF11 KLF2 KLF8 KLHDC2 KLK6 KPNA2 KRT17 KRT23 KRT5 KTN1 KYNU LACTB2 LAMB1 LAMB3 LAMTOR5 LARS2 LCP1 LDHB LEPROTL1 LGALS1 LGALS3 LILRB2 LILRB3 LIMK1 LIMS2 LMCD1 LRP10 LSM5 LTBP1 LTF LY9 LY96 LYPLA1 MAEA MAFB MAOB MAP7 MARK2 MBD4 MCCC1 MCM2 MCM3 MGAT4A MGLL MID1 MID1IP1 MMP11 MMP7 MPHOSPH6 MRPL23 MRPL3 MRPS27 MRPS31 MRPS33 MSN MT1G MT2A MVP MX1 MYB MYCBP MYCBP2 MYLIP MYO5C NANS NARS1 NASP NAV1 NCBP2 NDN NDRG1 NDUFA1 NDUFA5 NDUFB5 NDUFB8 NDUFS5 NDUFV1 NEMF NET1 NFE2L3 NFIA NFIB NFKBIA NHERF1 NID2 NMB NME1-NME2 NME4 NMI NMU NNMT NPDC1 NPM1 NPY4R NQO1 NR3C1 NRIP1 NUCB2 NUDT1 NUDT11 NUP133 ODF2 OLFM1 ORMDL2 OVOL1 P2RY2 PABPC1 PAICS PAK1IP1 PAPSS1 PCK2 PCNA PDCD10 PDE6B PDGFC PDGFRL PDHA1 PDLIM3 PER1 PER2 PFDN2 PGM3 PHF3 PHIP PHKB PIM2 PIP PLA2G4A PLAAT4 PLAC8 PLAU PLEK PLK2 PLPP3 PLS3 PLSCR1 PMM2 PNP POLR2E POLR2F POLR2L POLR3E PON2 PPP1R1A PPP1R7 PPP2R2D PRAME PREB PRKACA PRKAR2B PRKCI PRKX PRPF31 PRPSAP1 PRRX2 PSMB1 PSMB10 PSMD1 PSMD4 PSME2 PSPH PTK6 PTMA PTPRC PTPRM PURA PYCARD PYCR1 QARS1 QPRT RAB31 RAB35 RAD21 RAD51 RAI14 RANBP2 RARRES1 RBMX2 RELB REPIN1 RFC4 RFXANK RGS1 RGS2 RGS20 RGS5 RHOBTB2 RNASEH2A RNASET2 RNF11 RNF5 RNPS1 RPA3 RPL22 RPL35A RPL36 RPL36AL RPL37 RPL4 RPS15 RPS2 RPS29 RPS3 RPS9 RREB1 RRM2 RRS1 RTCA RUNX3 S100A14 S100A6 S100A7 S100A8 S100A9 S100P SAMSN1 SASH1 SC5D SCFD1 SCRIB SDC1 SEC61A1 SELENOW SEMA3C SEPHS1 SEPHS2 SERPINA3 SERPINB5 SFRP1 SFSWAP SH3YL1 SHTN1 SLC16A3 SLC1A4 SLC2A1 SLC35D1 SLC7A7 SLCO2A1 SLCO3A1 SLIT3 SMS SMTN SMYD2 SNRPA1 SNRPC SNRPD2 SNRPD3 SNRPE SNRPF SNU13 SOD3 SOX11 SP110 SPARC SPARCL1 SPP1 SRP54 SRP9 SRPK1 SSB SSR4 SSRP1 STARD7 STAT1 STMN1 STRN4 STUB1 STXBP3 SURF2 SYNCRIP SYNE2 TBK1 TBX2 TCEAL9 TCF7L2 TCFL5 TERF1 TFAP2B TFF3 TFG TGFBR1 THBS2 TIMM9 TLE1 TLR2 TM4SF1 TNFRSF14 TNFRSF17 TOM1L2 TOMM20 TPI1 TPM4 TPT1 TRAP1 TRAPPC8 TRIM2 TRIM22 TRIP11 TRO TTC9 TUBB4A TUSC3 TXN TXNL4B TYMS UBD UBE2L6 UBE2S UBE2V2 UBP1 UCHL5 UNG UQCRB UQCRC2 UROD USP7 VAV3 VDR VGLL1 VPS13A VPS28 VRK2 WDHD1 WDR1 WDR41 WSB2 XCL2 XRCC5 YWHAZ ZBTB5 ZDHHC7 ZFP36 ZFR ZFTRAF1 ZHX3 ZNF146 ZNF200 ZNF207 ZNF239 ZNF593 ZNF713 ZNHIT1

Column: additional_file1.xls-42_signatures-Unnamed_39
Genes (670): AARS1 ABL1 ABLIM3 ACTA2 ACTB ACTG1 ACTG2 ACTL6A ACVR1 ADA ADAM12 ADAM8 ADAMDEC1 ADAMTS2 ADH1B ADK AGTPBP1 AHCY AHNAK AIF1 AIP AKR1A1 ALDH2 ALDH4A1 ALDH9A1 ALOX5 ANK3 AP1S2 AP2A2 AP3D1 AP3S1 APEX1 APLP2 APOD APOL3 APRT AQR AR ARHGDIB ARHGEF10 ARL6IP4 ARMCX2 ARNT2 ARPC1B ARPC3 ASF1A ATP1B1 ATP5F1D ATP5MC2 ATP6V1B1 ATP6V1G1 ATR AXL AZGP1 BAG2 BANP BAZ1A BCAP31 BCKDK BFAR BLVRA BNIP3L BTF3 BZW1 BZW2 C1QA C3 CALD1 CALM1 CALM3 CAMLG CAT CBR3 CCDC6 CCL4 CCN2 CCN5 CD164 CD2 CD28 CD3G CD53 CD59 CD63 CD69 CDC20 CDC23 CDC25B CDCA8 CDH11 CDK2 CDK2AP1 CDKN2A CEBPD CFL1 CHAF1A CHI3L2 CHSY1 CIB2 CKB CKLF CKS1B CKS2 CLCA2 CLIC2 CLMN CLN3 CNN2 CNN3 COL15A1 COL3A1 COL5A1 COL5A2 COL6A1 COL9A3 COMMD8 COPB2 COPG2 COX5B COX6A1 COX7A2 CP CRAT CRY2 CRYAB CSRP2 CST3 CSTF3 CTDSPL CTNNBIP1 CTPS1 CTSC CTSH CTSZ CX3CL1 CXCL10 CXCL13 CXCL9 CXCR3 CYB561D2 CYC1 DAAM1 DACT1 DAP DAP3 DAPP1 DCN DDB1 DDIT4 DDT DDX39A DDX42 DEFB1 DGCR2 DGCR6 DHFR DHRS4 DHRS7 DHX29 DHX9 DIAPH2 DKC1 DNALI1 DNASE2 DNMT3B DOCK1 DPP3 DPP8 DRAP1 DRG2 DTYMK DUSP1 DUSP4 DUSP5 DUSP6 DVL1 EBP ECHDC1 EDIL3 EEF1D EGR1 EI24 EIF2B2 EIF4A2 EIF4G1 EIF5A2 EIF5B ELAPOR1 ELOC EMP1 EN1 ENPP1 EPAS1 ERBB2 ERH ESRRA EXOSC4 FABP7 FADS2 FAM3C FAU FBN1 FBP1 FBXO21 FBXO28 FCGBP FGF13 FGL2 FH FHL2 FHOD1 FOXA1 FOXD1 FRG1 FTSJ3 FXR1 FYB1 FZD4 FZD7 GABRP GALNT1 GALNT10 GALNT7 GAMT GART GAS1 GATA3 GATB GCLM GDI2 GFOD1 GGH GLB1 GLI3 GLRB GLRX GMNN GMPR2 GMPS GNA11 GOLGB1 GP1BB GPI GPR171 GPRC5C GPX4 GSN GSR GSS GSTM3 GSTP1 GTF2H2 GTPBP4 GUK1 GZMB H1-0 H2AC15 H2BC11 H2BC5 H3-3A H3C1 H3C12 HACD2 HCFC1R1 HDAC2 HDGF HEBP2 HGS HIPK1 HK1 HLA-A HLA-B HLA-DPA1 HLA-DPB1 HLA-DQB1 HLA-DRA HLA-DRB1 HLA-DRB5 HLA-F HLA-G HMGB2 HMGCL HMGCR HMGN1 HMOX2 HNMT HSBP1 HSF1 HSPA14 HSPD1 HTATIP2 ICA1 ICMT ID1 IDH1 IFI16 IFI30 IFI44 IFIT1 IFITM1 IFITM2 IFNGR1 IGBP1 IGFBP2 IGLL1 IL10RA IL1RAP ILF2 IMPACT ING4 INHBB IPO7 IRF7 IRX4 ISG20 ITGB2 ITPR3 IVNS1ABP JUNB KAT8 KCNN4 KHDC4 KIF11 KIFC1 KLF2 KLF8 KLHDC2 KLK6 KPNA2 KRT17 KRT23 KRT5 KTN1 KYNU LACTB2 LAMB1 LAMB3 LAMTOR5 LARS2 LCP1 LDHB LEPROTL1 LGALS1 LGALS3 LILRB2 LILRB3 LIMK1 LIMS2 LMCD1 LRP10 LSM5 LTBP1 LTF LY9 LY96 LYN LYPLA1 MAEA MAFB MAOB MAP7 MARK2 MBD4 MCCC1 MCM2 MCM3 MGAT4A MGLL MIA MID1 MID1IP1 MMP11 MMP7 MPHOSPH6 MRPL23 MRPL3 MRPL33 MRPS17 MRPS27 MRPS31 MRPS33 MSN MT1G MT2A MVP MX1 MYB MYCBP MYCBP2 MYLIP MYO5C NANS NARS1 NASP NAV1 NCBP2 NDN NDRG1 NDUFA1 NDUFA5 NDUFB5 NDUFB8 NDUFS5 NDUFV1 NELFE NEMF NET1 NFE2L3 NFIA NFIB NFKBIA NHERF1 NID2 NMB NME1 NMI NMU NNMT NPDC1 NPM1 NQO1 NR3C1 NRIP1 NUCB2 NUDT1 NUDT11 NUP133 ODF2 OLFM1 ORMDL2 OVOL1 P2RY2 PABPC1 PAICS PAK1IP1 PAPSS1 PCK2 PCNA PDCD10 PDE6B PDGFC PDGFRL PDHA1 PDLIM3 PER1 PER2 PFDN2 PGM3 PHF3 PHIP PHKB PIM2 PIP PLA2G4A PLAAT4 PLAC8 PLAU PLEK PLK2 PLPP3 PLS3 PLSCR1 PMM2 POLR2E POLR2F POLR2L POLR3E PON2 PPP1R1A PPP1R7 PPP2R2D PRAME PREB PRKACA PRKAR2B PRKCI PRKX PRPF31 PRPSAP1 PRRX2 PSMB1 PSMB10 PSMD1 PSMD4 PSME2 PSPH PTK6 PTMA PTPRC PTPRM PURA PYCARD PYCR1 QPRT RAB31 RAB35 RAD21 RAD51 RAI14 RANBP2 RARRES1 RBMX2 RELB REPIN1 RFC4 RFXANK RGS1 RGS2 RGS20 RGS5 RHOBTB2 RNASEH2A RNASET2 RNF103 RNF11 RNF5 RNPS1 RPA3 RPL22 RPL35A RPL36 RPL36AL RPL37 RPL4 RPS15 RPS17 RPS2 RPS29 RPS3 RPS9 RREB1 RRM2 RRS1 RTCA RUNX3 S100A14 S100A6 S100A7 S100A8 S100A9 S100P SAMSN1 SASH1 SC5D SCFD1 SCRIB SDC1 SEC61A1 SELENOW SEMA3C SEPHS1 SEPHS2 SERPINA3 SERPINB5 SFRP1 SFSWAP SH3YL1 SHTN1 SLC16A3 SLC1A4 SLC2A1 SLC35D1 SLC7A7 SLCO2A1 SLCO3A1 SLIT3 SMS SMTN SMYD2 SNRPA1 SNRPC SNRPD2 SNRPD3 SNRPE SNRPF SNU13 SOD2 SOD3 SOX11 SP110 SPARC SPARCL1 SPP1 SRP54 SRP9 SRPK1 SSB SSR4 SSRP1 STARD7 STAT1 STMN1 STRN4 STUB1 STXBP3 SURF2 SYNCRIP SYNE2 TAP1 TBCE TBK1 TBX2 TCEAL9 TCF7L2 TCFL5 TERF1 TFAP2B TFF3 TFG TGFBR1 THBS2 TIMM9 TLE1 TLR2 TM4SF1 TNFRSF14 TNFRSF17 TOM1L2 TOMM20 TPI1 TPM4 TPT1 TRAP1 TRAPPC8 TRIM2 TRIM22 TRIP11 TRO TTC9 TUBB TUSC3 TXN TXNL4B TYMS UBD UBE2L6 UBE2S UBE2V2 UBP1 UCHL5 UNG UQCRB UQCRC2 UROD USP7 VAV3 VDR VGLL1 VPS13A VPS28 VRK2 WDHD1 WDR1 WDR41 WSB2 XCL2 XRCC5 YWHAZ ZBTB5 ZDHHC7 ZFP36 ZFR ZFTRAF1 ZHX3 ZNF146 ZNF200 ZNF207 ZNF239 ZNF593 ZNHIT1

Column: additional_file1.xls-42_signatures-Pawitan_et_al_2005
Genes (48): ADGRG1 ANLN ASPM BUB1B CCN3 CDC20 CDK1 CDKN1C CENPF CENPU CEP55 CLDN7 COL14A1 DNM1 DTL ESPL1 FAM43A FCER1A FLRT2 GINS2 H2AZ1 HOXA5 IGDCC4 IGF1 KIF20A LHFPL6 MFAP4 MKI67 MRPS12 NUSAP1 PCLAF PDGFD PRC1 PTN RHOJ RRM2 RUNX1T1 SCN7A SETBP1 SLIT2 SPARCL1 STXBP1 TIMM17A TOP2A UBE2T XPO5 ZCCHC24 ZNF367

Column: additional_file1.xls-42_signatures-Unnamed_41
Genes (47): ADGRG1 ANLN ASPM BUB1B CDC20 CDKN1C CENPF CENPU CEP55 CLDN7 COL14A1 DNM1 DTL ESPL1 FAM43A FCER1A FLRT2 FXYD1 GINS2 H2AZ1 HOXA5 IGDCC4 IGF1 KIF20A LHFPL6 MFAP4 MKI67 MRPS12 NUSAP1 PCLAF PDGFD PRC1 PTN RHOJ RRM2 RUNX1T1 SCN7A SETBP1 SLIT2 SPARCL1 STXBP1 TIMM17A TOP2A UBE2T XPO5 ZCCHC24 ZNF367

Column: additional_file1.xls-42_signatures-Naderi_et_al_2007
Genes (168): A2M ADCK5 ADGRG1 AIF1L AMH ANGPTL4 ANXA5 AQP5 ASPM ATP2C2 ATP6V0A4 B3GNT3 BAALC BMP7 BPIFB1 BRCA1 BSPRY BTF3 BUB1 C1R C1S C3orf18 CARTPT CBX7 CDC23 CDCA5 CDCA8 CDH11 CDK1 CDK17 CEBPD CEP55 CHPT1 CILP CKMT1B CLCN2 CLDN1 CLN5 COCH CPNE4 CSRNP1 CTPS1 CTSK CTSV DCN DDX39A DNMT3B DSCC1 DTYMK DUSP5 E2F8 EBP EDN3 EEF1E1 EIF4EBP1 EPHA2 ETFB EXO1 FA2H FADD FANCA FBLN1 FBN1 FBXL6 GALK2 GAS6 GOLGB1 GSE1 HIBADH HS6ST2 HSPA14 IFT81 IL20RB INTS10 ITSN2 KCTD8 LIPF LNPEP LOXL1 LRRC17 LUC7L LUM MAB21L4 MAD2L1 MAGOHB MBP MCEE MCM3 MELK MLLT1 MRPL13 MTFR2 MYBL2 MYRIP NAE1 NANOG NASP NDC80 NDUFS6 NUCKS1 NUDT10 OMD OR4K13 OR5B12 OR5M3 OTUD6B PALLD PARPBP PCNT PDGFC PDX1 PIGV PIKFYVE PKMYT1 PLN PMP22 POLD1 PPFIA1 PPIC PRAME PSMD14 PSMD2 PSMD7 PSMG1 PTPRF PTTG1 RAB22A RACGAP1 RAD54L RASIP1 RGCC RILPL2 RNFT2 ROPN1L RPL3 RTKN2 SCAF4 SEMA4C SFRP4 SGTB SH3BGRL SHMT2 SHOX2 SLC25A25 SLC30A6 SLC35B1 SMARCA4 SMOC2 SOX11 SPAG5 SPARCL1 SPDEF SQLE SRPK1 SSR2 STX6 TAF1C TESK1 TGFBR3 TIMELESS TNNC2 TNNI2 TPSAB1 TRIM24 WIPI1 ZFP3 ZMYND11 ZWINT

Column: additional_file1.xls-42_signatures-Unnamed_43
Genes (169): A2M ADCK5 ADGRG1 AIF1L AMH ANGPTL4 ANXA5 AQP5 ASPM ATP2C2 ATP6V0A4 B3GNT3 BAALC BMP7 BPIFB1 BRCA1 BSPRY BTF3 BUB1 C1R C1S C3orf18 CARTPT CBX7 CDC23 CDCA5 CDCA8 CDH11 CDK17 CEBPD CEP55 CHPT1 CILP CKMT1B CLCN2 CLDN1 CLN5 COCH CPNE4 CSAG2 CSRNP1 CTPS1 CTSK CTSV DCN DDX39A DNMT3B DSCC1 DTYMK DUSP5 E2F8 EBP EDN3 EEF1E1 EIF4EBP1 EPHA2 ETFB EXO1 FA2H FADD FANCA FBLN1 FBN1 FBXL6 GALK2 GAS6 GOLGB1 GSE1 HIBADH HS6ST2 HSPA14 IFT81 IL20RB INTS10 ITSN2 KCTD8 LIPF LNPEP LOXL1 LRRC17 LUC7L LUM MAB21L4 MAD2L1 MAGOHB MBP MCEE MCM3 MELK MLLT1 MRPL13 MTFR2 MYBL2 MYRIP NAE1 NANOG NASP NDC80 NDUFS6 NUCKS1 NUDT10 OMD OR4K13 OR5B12 OR5M3 OTUD6B PALLD PARPBP PCNT PDGFC PDX1 PIGV PIKFYVE PKMYT1 PLN PMP22 POLD1 PPFIA1 PPIC PRAME PSMD14 PSMD2 PSMD7 PSMG1 PTPRF PTTG1 RAB22A RAD54L RASIP1 RGCC RILPL2 RNFT2 ROPN1L RPL3 RTKN2 SCAF4 SEMA4C SFRP4 SGTB SH3BGRL SHANK3 SHMT2 SHOX2 SLC25A25 SLC30A6 SLC35B1 SMARCA4 SMOC2 SOX11 SPAG5 SPARCL1 SPDEF SQLE SRPK1 SSR2 STX6 TAF1C TESK1 TGFBR3 TIMELESS TNNC2 TNNI2 TPSAB1 TRIM24 TXNIP WIPI1 ZFP3 ZMYND11 ZWINT

Column: additional_file1.xls-42_signatures-Minn_et_al_2005; additional_file1.xls-42_signatures-Unnamed_45
Genes (17): ADIRF ANGPTL4 CXCL1 CXCR4 EREG FSCN1 ID1 KYNU LTBP1 LY6E MAN1A1 MMP1 NEDD9 PLAAT4 PTGS2 TNC VCAM1

Column: additional_file1.xls-42_signatures-Hess_et_al_2006
Genes (25): AMFR BBS4 BECN1 BTG3 CA12 CEP43 CTNND2 E2F3 ERBB4 FAM234B GAMT GFRA1 IGFBP4 KDM4B KIF3A MAPT MED13L MELK METRN NKAIN1 RAMP1 RRM2 SCUBE2 THNSL2 ZNF552

Column: additional_file1.xls-42_signatures-Unnamed_47
Genes (24): AMFR BBS4 BECN1 BTG3 CA12 CEP43 CTNND2 E2F3 ERBB4 FAM234B GAMT GFRA1 IGFBP4 KDM4B KIF3A MAPT MED13L MELK METRN NKAIN1 RAMP1 RRM2 SCUBE2 THNSL2

Column: additional_file1.xls-42_signatures-Smid_et_al_2006
Genes (72): AGR2 ALAD ALCAM ANXA9 ARHGDIA BAG2 BCAS1 CCNO CEACAM6 CLCA2 CLGN COL2A1 COXFA4L2 CRIP1 CYP2B6 DNALI1 DUSP4 ELMO2 EN1 EPHB3 FGFBP1 FGFR3 FOXO3 HMGCS2 HPX HTATSF1 HTR2B IMPA2 ITGA6 JMJD7-PLA2G4B KCNG1 KIF5C KLHL24 KLK5 KLK7 KLK8 KRT16 KRT6A LRRC31 MALL MLPH NAT1 NRTN PDE4DIP PIERCE1 RARRES1 REPS2 RND1 ROPN1B SCGB2A2 SCUBE2 SERPINB5 SLC1A1 SLC2A8 SLC44A4 SNAI1 SRRT TFF1 TFF3 TFPI2 TIMP4 TMSB15A TOM1L1 TOX3 TRAF3IP2 TSPAN1 TTYH1 TUBB2B UBE4B UCHL1 USP34 WWTR1

Column: additional_file1.xls-42_signatures-Unnamed_49
Genes (74): AGR2 ALAD ALCAM ANXA9 ARHGDIA BAG2 BCAS1 CCNO CD24 CEACAM6 CLCA2 CLGN COL2A1 COXFA4L2 CRIP1 CYP2B6 DNALI1 DUSP4 ELMO2 EN1 EPHB3 FGFBP1 FGFR3 FOXO3 HMGCS2 HPX HTATSF1 HTR2B IMPA2 ITGA6 KCNG1 KIF5C KLHL24 KLK5 KLK7 KLK8 KRT16 KRT6A LRRC31 MALL MLPH MSMB NAT1 NRTN PDE4DIP PIERCE1 PLA2G4B RARRES1 REPS2 RND1 ROPN1B SCGB2A2 SCUBE2 SERPINB5 SLC1A1 SLC2A8 SNAI1 SOD2 SRRT TFF1 TFF3 TFPI2 TIMP4 TMSB15B TOM1L1 TOX3 TRAF3IP2 TSPAN1 TTYH1 TUBB2B UBE4B UCHL1 USP34 WWTR1

Column: additional_file1.xls-42_signatures-Sotiriou_et_al_2006
Genes (199): AASS AKAP11 APOBEC3B ARHGEF12 ARHGEF40 ASPM AURKA AURKB BBOF1 BBS1 BIRC5 BLM BOLA2B BUB1 BUB1B BYSL CASP9 CCNA2 CCNB1 CCNB2 CCNE2 CCT5 CDC20 CDC25A CDC45 CDCA3 CDCA8 CDK1 CDK2 CDKN3 CENPA CENPE CENPF CENPI CENPN CENPU CEP55 CFAP69 CHEK1 CIRBP CKS2 CMC2 COX7B CRTC3 CRY2 CTDSP1 CX3CR1 CYBRD1 DDX39A DEAF1 DIXDC1 DLGAP5 DNAJC9 DONSON DSCC1 DSN1 DYNC2H1 DZANK1 E2F1 E2F8 ECHDC2 ECT2 ELOC ESPL1 EXO1 EZH2 FBXO5 FEN1 FOS FOXM1 FRY GINS1 GMPS GTPBP4 GTSE1 H2AZ1 H2AZ2 HCCS HJURP HMCES HMGB3 HMMR IFT46 IFT88 ITCH JHY JMJD6 JPT1 KIF11 KIF13B KIF14 KIF15 KIF20A KIF2C KIF4A KIFC1 KPNA2 LAGE3 LAMB2 LMNB1 LTBP3 MAD2L1 MARCHF8 MARS1 MCM10 MCM2 MCM3 MCM4 MCM6 MELK MIS18A MKI67 MPHOSPH8 MRPL15 MYBL2 NBR1 NCAPG NCAPG2 NCAPH NDC80 NEK2 NF1 NME1-NME2 NME5 NUDT1 NUP93 NUSAP1 NUTF2 NYNRIN OIP5 ORMDL2 PARPBP PDSS1 PFDN6 PIGV PIMREG PKMYT1 PLK1 POLQ POLR2K PRC1 PSMA7 PSMD12 PTTG1 QPRT RAB5IF RACGAP1 RAD51 RAD54B RFC4 RGPD8 RNASEH2A RRM2 RUNX1 SESN1 SHMT2 SIRT3 SLC24A1 SLC52A2 SLC7A5 SMARCA2 SNRPC SNRPF SNX1 SPAG5 STARD13 STAT5B STIL STIP1 STMN1 SYNC TACC3 TBC1D17 TIMELESS TIMM10 TMPO TOMM70 TOP2A TPT1 TPX2 TRIP13 TROAP TTK TUBA1A TUBA1B TUBA1C TXN TXNRD1 UBE2C UBE2N UBE2S VRK1 WDR19 XPOT ZFP2 ZNF395 ZNF713 ZNF862 ZWINT

Column: additional_file1.xls-42_signatures-Unnamed_51
Genes (192): AASS AKAP11 APOBEC3C ARHGEF12 ASPM ATP5PO AURKA AURKB BBOF1 BIRC5 BLM BOLA2B BUB1 BUB1B BYSL CASP9 CCNA2 CCNB1 CCNB2 CCNE2 CCT5 CDC20 CDC25A CDC45 CDCA3 CDCA8 CDK2 CDKN3 CENPA CENPE CENPF CENPI CENPN CENPU CEP55 CFAP69 CHEK1 CIRBP CKS2 CMC2 COX7B CRTC3 CRY2 CTDSP1 CX3CR1 CYBRD1 DDX39A DEAF1 DIXDC1 DLGAP5 DNAJC9 DPP3 DSCC1 DSN1 DYNC2H1 DZANK1 E2F1 E2F8 ECHDC2 ECT2 ELOC ESPL1 EXO1 EZH2 FBXO5 FEN1 FOS FOXM1 FRY GINS1 GMPS GTPBP4 GTSE1 H2AZ1 H2AZ2 H4C2 HCCS HJURP HMCES HMGB3 HMMR IFT46 IFT88 ITCH JHY JMJD6 JPT1 KIF11 KIF13B KIF14 KIF15 KIF20A KIF2C KIF4A KPNA2 LAGE3 LAMB2 LMNB1 LTBP3 MAD2L1 MARCHF8 MCM10 MCM2 MCM3 MCM4 MCM6 MELK MIS18A MKI67 MPHOSPH8 MRPL12 MRPL15 MRPS17 MYBL2 NCAPG NCAPG2 NCAPH NDC80 NEK2 NF1 NME2 NME5 NUDT1 NUP93 NUSAP1 NUTF2 NYNRIN OIP5 ORMDL2 PARPBP PDSS1 PIGV PIMREG PKMYT1 PLK1 POLQ POLR2K PRC1 PSMA7 PSMD12 PTTG1 QPRT RAB5IF RAD51 RAD54B RFC4 RGPD8 RNASE4 RNASEH2A RRM2 RUNX1 SESN1 SHMT2 SIRT3 SLC24A1 SLC52A2 SMARCA2 SNRPC SNRPF SNX1 SPAG5 STARD13 STAT5B STIL STMN1 SYNC TACC3 TBC1D17 TIMELESS TIMM10 TMPO TOMM70 TOP2A TPT1 TPX2 TRIP13 TROAP TTK TUBA1A TUBA1B TUBA1C TXN UBE2C UBE2N UBE2S VRK1 WDR19 XPOT ZFP2 ZNF395 ZNF862 ZWINT

Column: additional_file1.xls-42_signatures-Sorlie_et_al_2006
Genes (51): ABAT AGR2 AIF1L ANXA1 ART3 BBOX1 CDK6 CHST3 CMBL CREB3L4 CTSV CYB5A CYP39A1 DNAJC12 DNALI1 DYNLRB2 EGFR EN1 FABP7 FBP1 FMO5 GABRP GLIPR2 HACD1 HORMAD1 KRT23 LMO4 MACIR MLPH MSX2 NMB NOSTRIN NPNT PLCE1 PROM1 PSAT1 RAP2A REEP1 RHOH S100A8 S100B SCRG1 SLC27A2 SLC39A6 SLPI STK32B SUSD3 SYNM TFF3 ZIC1 ZNF552

Column: additional_file1.xls-42_signatures-Unnamed_53
Genes (49): ABAT AGR2 AIF1L ANXA1 ART3 BBOX1 CDK6 CHST3 CMBL CREB3L4 CTSV CYB5A CYP39A1 DNAJC12 DNALI1 DYNLRB2 EGFR EN1 FABP7 FBP1 FMO5 GABRP GLIPR2 HACD1 HORMAD1 KRT23 LMO4 MACIR MLPH MSX2 NMB NOSTRIN NPNT PLCE1 PSAT1 RAP2A REEP1 RHOH S100A8 S100B SLC27A2 SLC39A6 SLPI SOD2 STK32B SUSD3 SYNM TFF3 ZIC1

Column: additional_file1.xls-42_signatures-Hu_et_al_2006
Genes (208): ABCC3 ACOX2 AGAP3 AGFG1 AGO2 AK2 AMFR ARHGDIB ARNT2 ASF1A ATP6AP1 AURKA BAG4 BIRC5 BLVRA BRCA1 CASP1 CASP3 CASP7 CBR4 CCNG2 CD38 CD59 CDC123 CDC6 CDH1 CDH3 CDKN2D CDV3 CENPE CENPF CES2 CETN3 CHAF1B CHI3L1 CIRSR CKS1B CKS2 CLDN3 CLGN CRABP1 CSE1L CSK CSRP2 CST6 CTNNA1 CX3CL1 CXCL9 CYC1 DAZAP2 DNAJC12 DNMT1 DUSP4 DUSP6 DYRK4 ECHDC1 ENAH EPHX2 ERBB2 ESR1 EXOSC9 EXT2 FADD FAM120A FAM222B FAM3B FAM3C FANCA FBL FEM1B FGF12 FIG4 FOLR1 FOXC1 FUBP1 FUCA1 GART GATA3 GATM GDI2 GLG1 GPSM1 GPSM2 GRB7 GSTK1 GSTM3 GSTP1 H1-0 H2AZ2 H3-3B HDAC2 HIPK2 HOXB6 HTATIP2 ID4 IFI6 IFITM1 IGBP1 IGFBP2 IL13RA1 IMPA2 INPP4B INSM1 IRF9 ISG20 KAT6A KDELR2 KDM5A KIF13B KIT LAMA3 LFNG LRP8 LSM1 MAD2L1 MCM3 MIS18A MMP1 MMP7 MS4A1 MSH3 MYB MYO6 NFIB NINJ1 NMI NRIP1 OSTF1 PARD6A PAXIP1 PCLAF PDCD10 PDCD4 PDHA1 PDIA4 PDXDC1 PEX1 PGM1 PHB2 PHYH PIGT PLOD1 POPDC2 PPFIBP2 PPIF PPOX PPP2R5A PRAME PRAMEF14 PRKCI PRNP PTGER3 PTTG1 PUM3 PWWP3A RAB3A RAB3IP RBBP8 RCAN1 RCAN3 RPA3 RPL11 RRAGA SALL2 SAR1B SDC1 SEM1 SEMA3B SEMA3C SFRP1 SGCD SKP1 SLC39A6 SMAD2 SNRPD1 SQOR SREBF1 SRPK1 ST6GALNAC2 STARD3NL STAT1 STK24 SYT17 TARBP1 TCEAL1 TCF3 TFF3 TFRC TGFBR3 TLR5 TMEM126A TOP2A TOP2B TOPBP1 TRAF4 TRIM24 TSG101 TTLL12 TYMS UBE2Z UCHL1 VPS33A WDR26 WNK1 XBP1 YIF1A ZBTB4 ZFHX4

Column: additional_file1.xls-42_signatures-Unnamed_55
Genes (208): ABCC3 ACOX2 AGAP3 AGFG1 AGO2 AK2 AMFR ARHGDIB ARNT2 ASF1A ATP6AP1 AURKA BAG4 BIRC5 BLVRA BRCA1 CASP3 CASP7 CBR4 CCNG2 CD38 CD59 CDC123 CDC6 CDH1 CDH3 CDKN2D CDV3 CENPE CENPF CES2 CETN3 CHAF1B CHI3L1 CKS1B CKS2 CLDN3 CLGN CRABP1 CSE1L CSK CSRP2 CST6 CTNNA1 CX3CL1 CXCL9 CYC1 DAZAP2 DNAJC12 DNMT1 DUSP4 DUSP6 DYRK4 ECHDC1 ENAH EPHX2 ERBB2 ESR1 EXOSC9 EXT2 FADD FAM120A FAM3B FAM3C FANCA FBL FEM1B FGF12 FIG4 FOLR1 FOXC1 FUBP1 FUCA1 GART GATA3 GATM GDI2 GLG1 GPSM1 GPSM2 GRB7 GSTK1 GSTM3 GSTP1 GSTT4 H1-0 H2AZ2 H3-3B HDAC2 HIPK2 HOXB6 HTATIP2 ID4 IFI6 IFITM1 IGBP1 IGFBP2 IL13RA1 IMPA2 INPP4B INSM1 IRF9 ISG20 KAT6A KDELR2 KDM5A KIF13B KIT LAMA3 LFNG LRP8 LSM1 LYN MAD2L1 MCM3 MIS18A MMP1 MMP7 MS4A1 MSH3 MYB MYO6 N4BP2L2 NDUFA7 NFIB NINJ1 NMI NRIP1 OSTF1 PARD6A PAXIP1 PCLAF PDCD10 PDCD4 PDHA1 PDIA4 PDXDC1 PEX1 PGM1 PHB2 PHYH PIGT PLOD1 POPDC2 PPFIBP2 PPIF PPOX PPP2R5A PRAME PRAMEF14 PRKCI PRNP PTGER3 PTTG1 PUM3 RAB3A RAB3IP RBBP8 RBM8A RCAN1 RCAN3 RPA3 RPL11 RRAGA S1PR2 SALL2 SAR1B SDC1 SEMA3B SEMA3C SFRP1 SKP1 SLC39A6 SMAD2 SOD2 SQOR SREBF1 SRPK1 ST6GALNAC2 STARD3NL STAT1 STK24 SYT17 TARBP1 TCEAL1 TCF3 TFF3 TFRC TGFBR3 TLR5 TMEM126A TOP2A TOP2B TOPBP1 TRAF4 TRIM24 TSG101 TTLL12 TYMS UBE2Z UCHL1 VPS33A WDR26 WNK1 XBP1 YIF1A ZBTB4 ZFHX4

Column: additional_file1.xls-42_signatures-Abba_et_al_2005
Genes (178): ABCA3 ABCD3 ACADSB ADGRB2 ADIRF AGR2 AIG1 ALCAM ANXA9 AR ARB2A ASAH1 AZGP1 BBC3 BCL2 BHLHE40 BMPR1B BTF3 BTG2 C1orf21 C4B CACNA2D2 CAMK2N1 CCND1 CCNG2 CD46 CELSR2 CHAD CREBBP CRIM1 CRIP2 CROT CSNK1A1 CYB5R1 CYBRD1 DCTD DHX34 DLG3 DNAJC12 DNAL1 DPP6 DUSP4 ECM1 EEF1A2 ELP2 EMP2 ESR1 EVL FBP1 FCGRT FGD3 FLNB FOXA1 FUT8 GATA3 GJA1 GLUD1 GLUL GPD1L GSTM3 GSTZ1 H2AZ2 H2BC5 HDGFL3 HMGCL HNRNPA1 HSD17B4 HSPA1B HSPB1 IGFBP4 IL6ST IMPACT IRS1 IRX5 ISOC1 ITGB5 ITGBL1 JADE2 KCTD3 KIAA0232 KIAA1143 KIF12 KRT18 LAMP5 LAT LDLRAD4 LEO1 LRBA LRIG1 LRP2 LRRC17 MIPEP MORF4L2 MPP7 MUC1 MYB MYLIP MYO6 MYOF NAT1 NAV1 NEIL1 NHERF1 NHSL3 NPY1R NSF NTN4 PABIR2 PDCD4 PIGT PINK1 PLAAT3 PLAAT4 PLAT PPP2CA PPP2R5A PRKAR1A PRKAR2B PRR15L PTP4A2 PTPRT PURA QDPR RAB31 RARA RASA1 REEP6 RGS5 RILPL2 RNF123 ROGDI RPLP1 SCUBE2 SDC4 SEC14L2 SEC24C SEMA3C SH3BGRL SHROOM3 SIAH2 SLC39A6 SNX1 SPARCL1 SREBF1 SSBP2 ST6GALNAC2 STARD10 STK39 SULF2 SUSD3 SYS1 SYTL4 TAF1C TBC1D9 TCEAL1 TCEAL3 TCEAL4 TFF1 TFF3 TGFB3 THBS4 TJP3 TMEM101 TPBG TRAF5 TRAK1 TSPAN1 TSPAN13 TSPAN15 UGCG UQCRQ VAV3 WFDC2 WWP1 XBP1 XPA ZCCHC24 ZNF552

Column: additional_file1.xls-42_signatures-Unnamed_57
Genes (176): ABCA3 ABCD3 ACADSB ADGRB2 ADIRF AGR2 AIG1 ALCAM ANXA9 AR ARB2A ASAH1 AZGP1 BBC3 BCL2 BHLHE40 BMPR1B BTF3 BTG2 C1orf21 C4B CACNA2D2 CAMK2N1 CCND1 CCNG2 CD46 CELSR2 CHAD CREBBP CRIM1 CRIP2 CROT CYB5R1 CYBRD1 DACH1 DBNDD2 DCTD DHX34 DLG3 DNAJC12 DNAL1 DPP6 DUSP4 ECM1 EEF1A2 ELP2 EMP2 ESR1 EVL FBP1 FCGRT FGD3 FLNB FOXA1 FUT8 GATA3 GJA1 GLUD1 GLUL GPD1L GSTM3 GSTZ1 H2AZ2 H2BC5 HMGCL HNRNPA1 HSD17B4 HSPB1 IGFBP4 IL6ST IMPACT IRS1 IRX5 ISOC1 ITGB5 ITGBL1 JADE2 KCTD3 KIAA0232 KIAA1143 KIF12 KRT18 LAMP5 LAT LDLRAD4 LEO1 LRBA LRIG1 LRP2 LRRC17 MIPEP MORF4L2 MPP7 MUC1 MYB MYLIP MYO6 MYOF NAT1 NAV1 NEIL1 NHERF1 NHSL3 NPY1R NSF NTN4 PABIR2 PDCD4 PIGT PINK1 PLAAT3 PLAAT4 PLAT PPP2CA PPP2R5A PRKAR1A PRKAR2B PRR15L PTP4A2 PTPRT PURA QDPR RAB31 RARA RASA1 REEP6 RGS5 RILPL2 RNASE4 RNF123 ROGDI RPLP1 SCUBE2 SDC4 SEC14L2 SEC24C SEMA3C SH3BGRL SHROOM3 SIAH2 SLC39A6 SNX1 SPARCL1 SREBF1 SSBP2 ST6GALNAC2 STARD10 STK39 SULF2 SUSD3 SYTL4 TAF1C TBC1D9 TCEAL1 TCEAL3 TCEAL4 TFF1 TFF3 TGFB3 THBS4 TJP3 TMEM101 TPBG TRAF5 TRAK1 TSPAN1 TSPAN13 TSPAN15 UGCG UQCRQ VAV3 WFDC2 WWP1 XBP1 XPA ZCCHC24

Column: additional_file1.xls-42_signatures-Miller_et_al_2005
Genes (24): AFF3 AGR2 ANKRD30A CACNG4 CDCA8 CHAD CYBRD1 DHRS2 DNALI1 GBP5 GNL2 KCND3 LRP2 MLPH MYBL2 NCAPH NPY1R PXMP4 SCGB3A1 SNTA1 STC2 TFF1 TFF3 VASH2

Column: additional_file1.xls-42_signatures-Unnamed_59
Genes (25): AFF3 AGR2 ANKRD30A CACNG4 CDCA8 CHAD CYBRD1 DACH1 DHRS2 DNALI1 GBP5 GNL2 KCND3 LRP2 MLPH MYBL2 NCAPH NPY1R PXMP4 SCGB3A1 SNTA1 STC2 TFF1 TFF3 VASH2
